Paper: PMC12476587
Gene lists read by software from the paper's tables and supplementary files (Rummagene). Names were converted to human gene symbols, whatever the organism studied; row order is not kept.

Column: wjco-16-9-111742.nxml-Table_1-Gene_ID
Genes (10): PMM2, PSMB8, SAMD4B, EMSY, TSC1, TTN, MEX3C, OSR1, CAB39, GAPDH
